Source: Rummagene, which extracts columns of genes from supplementary tables. Genes are given as human symbols even where the study used another organism, and not in the table's order.

Genes (11): ABCA12, ALKAL2, CADM2, CTNNA2, EMCN, FOXP1, PTPRF, SGO1, UBA7, ZBTB35, ZEB2
Column: 41586_2026_11044_MOESM1_ESM.pdf-3-gene

Genes (11): CER1, COL19A1, DUSP6, FOXP2, KCTD16, MEF2C, METTL15, MPHOSPH9, RUNX1T1, SORCS3, STK32C
Column: 41586_2026_11044_MOESM1_ESM.pdf-4-gene

Genes (11): CDH8, DCC, HMG20A, IGF1R, PCDH17, POU4F1, SEMA6D, TCF12, TMEM200C, XRN2, ZNF521
Column: 41586_2026_11044_MOESM1_ESM.pdf-5-gene

Paper: PMC13716825
